Paper: PMC10832471
Source: Rummagene, which extracts columns of genes from supplementary tables. Genes are given as human symbols even where the study used another organism, and not in the table's order.

Column: mmc2.docx-1-Gene
Genes (7): OCLN, ACTB, MCOLN1, CDH1, B2M, SNAI1, VIM
